Paper: PMC12727789
Source: Rummagene, which extracts columns of genes from supplementary tables. Genes are given as human symbols even where the study used another organism, and not in the table's order.

Column: 40543_2025_Article_521.nxml-Table_2-Gene_names
Genes (136): A2M, ACTB, AGT, AHSG, ALB, AMBP, ANXA2, APCS, APOA1, APOA2, APOA4, APOB, APOC3, APOC4, APOD, APOE, APOH, APOM, C1QA, C1QB, C1R, C1S, C3, C4A, C4B, C4BPA, C4BPB, C5, C7, C8A, C8G, C9, CAMP, CAT, CD5L, CD9, CETP, CHMP4A, CLU, CNNM4, COLEC11, COMP, CP, DCD, DEFA1, DSC1, DSG1, DSP, ECM1, F13A1, F2, F5, FABP5, FBLN1, FCGBP, FCN2, FCN3, FGA, FGB, FGG, FLG2, FLNA, GAPDH, GC, GP1BB, GSN, H2AC7, H3C1, H4C1, HBA1, HBB, HP, HPR, HPX, HRNR, ITGA2B, ITGB3, ITIH1, ITIH2, ITIH4, JCHAIN, JUP, KNG1, KPRP, KRT10, KRT14, KRT16, KRT17, KRT2, KRT5, KRT6A, KRT78, KRT9, LBP, LGALS3BP, LPA, MASP1, MASP2, MBL2, MYH9, NEBL, PCYOX1, PDZK1, PF4, PFN1, PIGR, PKM, PLG, PON1, PPIA, PRG4, PROS1, PRSS3, RAP1B, S100A8, S100A9, SAA1, SELENOP, SERPINA1, SERPINA3, SERPINA4, SERPINA5, SERPINC1, SERPINF2, SERPING1, SHROOM3, SPP2, TF, THBS1, THBS4, TLN1, TNC, TTR, TUBA1B, TXN, UBC

Column: 40543_2025_521_MOESM1_ESM.docx-0-Gene_names
Genes (222): A2M, ACTA1, ACTB, ACTN4, ADIPOQ, AGT, AHSG, ALB, AMBP, ANXA2, APCS, APMAP, APOA1, APOA2, APOA4, APOB, APOC1, APOC3, APOC4, APOD, APOE, APOF, APOH, APOM, ATP5IF1, AZGP1, BAG3, BUB3, C1QA, C1QB, C1QC, C1R, C1S, C3, C4A, C4B, C4BPA, C4BPB, C5, C7, C8A, C8B, C8G, C9, CAMP, CASP14, CAT, CCDC154, CCDC158, CD5L, CD9, CETP, CFAP54, CFHR1, CFHR2, CFHR4, CFHR5, CFP, CHMP4A, CLU, CNNM4, COLEC10, COLEC11, COMP, CP, CPSF7, CRP, CSDE1, DCD, DEFA1, DHX34, DIS3L, DNAJC6, DSC1, DSG1, DSP, ECM1, ENO1, EZR, F11, F12, F13A1, F13B, F2, F5, FABP5, FBLN1, FCGBP, FCN2, FCN3, FGA, FGB, FGG, FLG, FLG2, FLNA, GAPDH, GC, GIT1, GP1BB, GPT2, GSN, H2AC7, H3C1, H4C1, HBA1, HBB, HNRNPA2B1, HP, HPR, HPX, HRNR, HSPA6, HSPA8, HSPB1, HYDIN, IREB2, IRF6, ITGA2B, ITGB3, ITIH1, ITIH2, ITIH4, JCHAIN, JUP, KIAA1671, KIF3B, KNG1, KPRP, KRT10, KRT14, KRT16, KRT17, KRT2, KRT5, KRT6A, KRT78, KRT9, LASP1, LBP, LDHB, LGALS3BP, LGALS7, LPA, LTAP1, MASP1, MASP2, MBL2, MED14, MSANTD4, MTX2, MVD, MYH9, NEBL, NUP188, ORM2, PCYOX1, PDZK1, PF4, PFN1, PIGR, PKM, PKP1, PLA2G7, PLG, POF1B, PON1, PPIA, PRAMEF7, PRDX1, PRDX4, PRG4, PROS1, PRSS1, PRSS3, RAP1B, RAPGEF5, RBMX, RPS11, RPS29, RPS4X, S100A8, S100A9, SAA1, SAA2-SAA4, SBSN, SELENOP, SERBP1, SERPINA1, SERPINA3, SERPINA4, SERPINA5, SERPINC1, SERPINF2, SERPING1, SFN, SHROOM3, SIGLEC16, SLC6A19, SPP2, SPTAN1, TF, TFAP2A, TGM3, THBS1, THBS4, THRAP3, TLN1, TNC, TRIP10, TTR, TUBA1B, TUBB, TUFM, TXN, U2AF2, UBALD2, UBC, VTN, VWF, WDR1, YWHAZ

Column: 40543_2025_521_MOESM1_ESM.docx-1-Gene_names
Genes (199): A2M, ACTB, ACTC1, ACTG1, ADIPOQ, AGT, AHSG, ALB, ALDOA, AMBP, ANXA2, APCS, APOA1, APOA2, APOA4, APOA5, APOB, APOC1, APOC3, APOC4, APOD, APOE, APOH, APOL1, APOM, ATAD2, ATP5IF1, AZGP1, C1QA, C1QB, C1QC, C1R, C1S, C3, C4A, C4B, C4BPA, C4BPB, C5, C6, C7, C8A, C8B, C8G, C9, CAMP, CAT, CAVIN2, CCDC154, CD5L, CD9, CETP, CFB, CFH, CFHR1, CFHR2, CFHR4, CFHR5, CFI, CFL1, CFP, CHMP4A, CLTC, CLU, CNNM4, COL6A3, COLEC11, CP, CRP, DCD, DEFA1, DHX9, DSC1, DSG1, DSP, ECM1, F12, F13A1, F13B, F2, F5, FABP5, FBLN1, FCGBP, FCN2, FCN3, FERMT3, FGA, FGB, FGG, FLG, FLG2, FLNA, GAPDH, GC, GNB2, GP1BB, GSN, H2AC7, H2BC14, H3C1, H4C1, HBA1, HBB, HBD, HP, HPR, HPX, HRG, HRNR, HYDIN, IL1RAP, ITGA2B, ITGB3, ITIH1, ITIH2, ITIH4, JCHAIN, JUP, KLKB1, KNG1, KPRP, KRT10, KRT14, KRT16, KRT17, KRT2, KRT5, KRT6A, KRT78, KRT9, LBP, LCAT, LGALS3BP, LPA, MASP1, MASP2, MBL2, MYH9, NBPF6, NEBL, NUMB, ORM1, ORM2, PCYOX1, PDZK1, PF4, PFN1, PIGR, PIK3CB, PKM, PLA2G7, PLEK, PLG, PON1, PPIA, PRDX2, PRG4, PROS1, PRSS3, RAB6A, RAP1B, RSU1, S100A8, S100A9, SAA1, SAA2-SAA4, SELENOP, SERPINA1, SERPINA3, SERPINA4, SERPINA5, SERPINC1, SERPIND1, SERPINF2, SERPING1, SHROOM3, SIGLEC16, SLC4A1, SNRNP200, SPP2, SPTBN4, STOM, TF, TFRC, THBS1, THBS4, TNC, TPPP2, TTR, TUBA1B, TXN, UBC, VCL, VPS54, VTN, VWF, YWHAZ, ZBTB18
